Gene lists read by software from the paper's tables and supplementary files (Rummagene). Names were converted to human gene symbols, whatever the organism studied; row order is not kept.

Genes (5): GAPDH, MMP2, MMP8, MMP9, TIMP1
Column: etm-22-01-10221.nxml--Gene
Caption: level was calculated using the 2-ΔΔCq method (34). The primers used are displayed in **Table I**  Sequences of primers used in quantitative PCRGAPDHMMP-2MMP-8MMP-9TIMP-1

Paper: PMC8145984
